Paper: PMC13777963
Gene lists read by software from the paper's tables and supplementary files (Rummagene). Names were converted to human gene symbols, whatever the organism studied; row order is not kept.

Column: v1.xml-TABLE_3-Gene
Genes (81): SOD2, NOX5, RNF7, DUX1, EPHX2, CCL5, FTH1, CCS, SOD1, CYBB, NCF1, TXNRD2, PTGR1, TPO, PRNP, LPO, AOX1, MT3, GPX5, PRDX3, TXNRD1, ATOX1, GSTP1, GCLC, ALOX12, GLA, SQSTM1, DHCR24, UCP2, SELENOP, AKR1C2, TTN, PTGS2, MPO, SOD3, GPX4, SPINK1, EPX, PRDX2, HMOX1, PDLIM1, CAT, MBL2, PRDX6, DUSP1, GSR, GCLM, DUOX2, SFTPD, KRT1, MB, SIRT2, APOE, PRDX1, LHPP, NOX4, GSS, ALB, BNIP3, TXN, SLC7A11, GPX3, HSP90AA1, MSRA, PTGS1, FOXM1, BAG2, MPV17, SELENOS, PRDX5, GPX2, NOS2, HSPA1A, NCOA7, TRAPPC6A, FHL2, SRXN1, PRDX4, NUDT1, GPX1, GSTZ1
